Paper: PMC10110950
Gene lists read by software from the paper's tables and supplementary files (Rummagene). Names were converted to human gene symbols, whatever the organism studied; row order is not kept.

Column: Table2.XLSX-TableS2_Figure_5B-protein
Caption: Click here for additional data file
Genes (17): ACTA2, ATP2A2, GPD2, HSPB1, LIMS4, MYH14, MYOM1, MYOM2, MYOM3, NID1, PLEC, SYNM, TMOD1, TNNC1, TNNI3, TPM2, TTN

Column: Table3.XLSX-TableS3_FigureS2-protein
Caption: Click here for additional data file
Genes (28): ACTA2, ATP2A2, ATP5PD, ATP5PF, BCAP29, CANX, DYSF, GPD2, JPH2, LAMA2, LAMB1, LAMC1, LGALS3BP, LIMS4, MYH6, MYOM2, MYOM3, NID1, NID2, PLEC, RAB10, SLMAP, SYNM, TMOD1, TNNC1, TNNI3, TPM2, TTN
